Source: Rummagene, which extracts columns of genes from supplementary tables. Genes are given as human symbols even where the study used another organism, and not in the table's order.

Genes (64): DGKB CRIM1 EPS8 CAPN2 KCNMA1 ARHGAP29 LIMCH1 CACNA2D1 LAMC2 DLC1 GULP1 FTO FHIP1A EGFR APBB2 FLNB SORBS2 ARHGAP24 CNOT1 DAAM1 MSLN DLGAP1 QTMAN CAMK2D ARNT2 AMOTL2 TACC1 FAT1 ANK3 KTN1 FRMD6 DST AHNAK ARHGAP35 FHL2 CTNNA1 ASAP2 CLIC5 AFAP1 JCAD CLIP4 DENND2B KDM4C ITSN1 BCAR3 EXT1 INPP4B DNMBP FEZ2 ITGB1 ANO6 GMDS EML1 ASAP1 FMN2 CALD1 LAMC1 KIF13A OSBPL9 HDAC9 ADGRL2 CAST ITGA1 LPP
Column: 41467_2024_45595_MOESM1_ESM.pdf-108-Unnamed_0

Genes (64): SORBS1 YAP1 SHROOM3 NDST1 TGFB2 PCYT1A NEK7 SCHIP1 SEMA3D PRKCH PTPRM PDE4D SEMA3C TLN2 MYLK RB1CC1 UBE2H PALLD RBMS1 PBX1 MACF1 SORCS2 SAMD4A PTPN14 UACA PDE4B TGFBR3 SMYD3 TMEM245 TCF4 STARD13 TIAM2 RTN4 SPTBN1 WWTR1 RARB PDGFC SVIL RAPGEF2 NRXN3 PAM RASAL2 SH3BP4 MAML2 SASH1 RBMS3 SPIDR MICAL2 NRP2 PRKAG2 PARD3B NAIP MBNL1 TRIO PRICKLE2 NAV2 VPS13D PDLIM5 TANC1 WWC2 PRUNE2 MBNL2 RERE TENM3
Column: 41467_2024_45595_MOESM1_ESM.pdf-108-TEAD1_target_genes

Genes (30): CYBRD1 MYL12A LAMB2 RHBDF1 DNAJB5 ST3GAL2 DLGAP4 AJUBA SNRPC SPEG ATP8B2 FAM89A LSM10 TBC1D25 DTNBP1 CTDSP2 ASAP3 ATP6V1A JMJD1C CFI DHRSX MAP1S MPZ RIN3 TRAF4 VPS37B PLEKHA4 TRIP6 GALNT2 CCND2
Column: 41467_2024_45595_MOESM1_ESM.pdf-108-TEAD2_target_genes

Genes (64): GALNT2 RABGAP1L CMIP RND3 PDLIM1 CEMIP2 STK10 ADAMTSL1 DENND1A MAML2 FNDC3B MPZL1 KDM4C MAP4K4 IL1R1 SPIDR RBPMS TACC2 ALK PLCL1 PHLDB2 EXT1 MID1 SIK3 KRT18 DGKB ETV6 PDGFC HIVEP3 GLIS3 SORBS2 QTMAN FOXO3 SPTB LITAF ABLIM2 BCAR3 RAI14 MYH9 HSPG2 CCN2 ADGRL2 GMDS ANXA2 NIBAN2 PRKCH NEK6 DLGAP1 KAZN PDE4B PHLPP1 DAB2IP PTPRJ IQSEC1 RIN3 FGFR2 DENND2B ITPR1 HDAC9 MACF1 PICALM PLXNA2 RIPOR3 BCR
Column: 41467_2024_45595_MOESM1_ESM.pdf-108-Unnamed_1

Genes (9): VMP1 TGFBI ZMYND8 TJP2 TRIM2 TLE4 TIAM2 TCF4 TGM2
Column: 41467_2024_45595_MOESM1_ESM.pdf-108-TEAD4_target_genes

Paper: PMC10861537
